Source: Rummagene, which extracts columns of genes from supplementary tables. Genes are given as human symbols even where the study used another organism, and not in the table's order.

Genes (129): RPL35A, RPS13, RPL27A, CTNNB1, SSR2, POR, RPL37A, ATP6V1A, TXNDC5, RPL21, RPS15, ITGB1, RPL28, TPP1, SERPINH1, PLEC, COL18A1, AHNAK, HYOU1, DDX54, DPYSL2, LONP1, NAT10, LMNA, RAB10, SPTAN1, THUMPD1, CAPN2, RPL23A, PPIB, OGDH, PDCD6IP, SDF2, CAND1, PSMC6, PLD3, RPL31, GLUD1, NPEPPS, PEPD, PVR, RPL27, RCC2, TRNT1, IST1, PRKAR2A, THBS1, OAT, TUBB2A, EHD1, GBE1, ATP5PO, NT5E, IDH2, RNH1, TPI1, RAB1B, LAMC1, CDC42BPB, EIF3E, STT3A, WDR1, NUP205, THOP1, MCAM, SEC62, HLA-A, ARHGAP1, MBOAT7, ATP5PB, PLIN3, NAE1, CRTAP, PDIA4, HSPA5, ARL6IP5, MACF1, PPM1G, NQO1, UBA2, XPO1, SLC3A2, GTPBP4, DNAJC10, RRAGC, AP1G1, GNAI2, MYO5A, SF1, KTN1, PRCP, RPL34, SEC31A, VDAC1, GALNT2, RAB7A, SH3GL1, ACTN1, SNRNP40, GPS1, CD44, USP5, EIF3F, RPS10, P3H4, P3H1, VCL, ATL3, PDLIM7, ANPEP, FUBP1, SLC25A3, UFL1, RPL32, UGP2, RPS3, IDH1, CPNE1, GLG1, RPL24, ENG, UBA1, GMPS, STOM, PSMD5, STXBP1, PDIA6, RPL35, PDIA5
Column: pone.0070024.s001.xlsx-S1-Unnamed_3
Caption: mGy/h dose rate. Of these, 50 were down-regulated and 80 up-regulated (Table S1 in **File S1**)  Table S1, Differentially expressed proteins at week 10, 1.4 mGy/h dose rate. The proteins listed in the table were identified and quantified by two or more unique peptides. The proteins shared between the two dose rate exposures are indicated in bold. Table S2, Differentially expressed proteins at week 10 from 2.4 mGy/h dose rate. The proteins listed in the table were identified and quantified by two or more unique peptides. Table S3, All identified proteins in this study. The identified proteins using both dose rates, week 10, are shown. Table S4, All identified peptides in this study. The identified peptides using both dose rates, week 10, are shown. Table S5, Networks obtained from deregulated proteins using Ingenuity Pathway Analysis software. The networks from 1.4 and 2.4 mGy/h dose rate deregulated proteins are listed. Focus molecules represent the number of deregulated proteins in the network. Names written in bold represent up-regulated and italic down-regulated proteins. Unregulated proteins associated with the corresponding network are written with normal letters. Table S6, Biological functions or cellular locations of deregulated proteins. The proteins deregulated at the dose rate of 2.4 mGy/h, week 10, are shown.(XLSX)  Click here for additional data file

Genes (268): HNRNPAB, RCC2, MAT2B, DNM1L, NAE1, EIF3I, APEX1, YWHAG, RPL36, RPS18, PSME3, TAGLN2, RPL35A, RPS20, IST1, EMC1, SLC25A3, ANP32A, VPS28, B2M, YY1, PDIA6, APMAP, SOD1, CALD1, TMEM205, STT3A, PDHX, RPS28, OGDH, VAMP3, NDUFB5, AIMP2, MYH10, RPS8, RPL37A, RPL18A, RPL9, PDIA4, PDLIM5, RPS7, ANXA3, DNAJC3, RPL22, CTNNB1, PRDX3, DDB1, UBA3, FKBP1A, GRPEL1, RPL32, CDC50A, PFN1, RPL34, RPL17, CBX3, THUMPD1, PDIA5, RPL8, RNH1, ME2, COPE, HSPE1, PSPC1, RPL15, PSMA3, ALDH4A1, RPL11, PDIA3, SQOR, NANS, CD44, GTPBP4, RPL6, UBXN4, RPS10, EIF3G, NIPSNAP3A, RPS5, UBA2, H2AZ1, RPL24, TUBB3, MRPL38, PPM1G, DARS1, PDLIM7, DLST, KHSRP, SSR2, FDPS, GPS1, RCN1, RPS3A, RPL23A, EIF4E, XPO1, CTSZ, VCL, LETM1, PVR, PEBP1, RMDN3, TPR, CPNE1, PALM2AKAP2, ERO1A, RPL35, ITGB3, GRHPR, RPS9, RPL26, DNAJC10, RPL7, NDUFS1, GAA, BLVRB, SF1, RPS19, KPNB1, RPL28, TJP1, PGM2, WDR1, NNT, SSBP1, BTF3L4, PLD3, CAPRIN1, EHD2, NUP205, PYCR2, CHCHD3, TST, TCOF1, RPS21, RPSA, RPS4X, RPS6, RPS15, RPL5, AP1G1, HSP90B1, MRPL4, HSPA4, HSPG2, ANPEP, RHOB, TUBB2A, PGAM5, MAP1B, SEPTIN7, RPS11, RPL7A, SEPTIN9, RACK1, NAPA, RPS3, HSP90AA1, BUB3, EEF1D, PURB, RPL27A, TRNT1, ARPC3, TPI1, RANBP2, RPL31, RPL19, ENG, RBM3, NME2, ETFA, TALDO1, UBA1, PNP, ACOX1, TXNDC5, RBM12, H2AZ2, RPL37, PEPD, RPS25, NSUN2, RPL23, RPS26, LYPLA2, NSF, CACYBP, POR, RPL10, LAMB1, NUCKS1, RPL3, RAB7A, LAMC1, RPL14, GIMAP4, IKBIP, PLBD2, FTSJ3, THBS1, RPS29, RPL4, CALU, GSTP1, USP5, RPL21, GALNT2, FN1, MYL12A, GSTK1, DECR2, RPS16, RPS13, RPL18, KTN1, RAB14, RPS14, ICAM2, RPL10A, SERPINH1, RPL30, GLIPR2, LUZP1, CAVIN1, COPG1, ETFB, CALR, HMGB1, PPOX, HDGFL2, SCCPDH, NPEPPS, TSLIG3B, SERBP1, SND1, ACTN1, NIPSNAP1, S100A16, RRAGC, H1-4, ATP1B3, PTPN1, PITRM1, RPL13, RPL13A, HSPA5, HMOX1, EIF5B, FLII, ITGAV, DPP3, RPS2, FUBP3, CRIP2, BCAT1, MBOAT7, TMEM126A, OPA1, PSMD14, ERP44, GPX1, RPL27, RPS15A, NQO1, RPS12, PPIB
Column: pone.0070024.s001.xlsx-S2-Unnamed_3

Genes (267): XPO1, RPL11, TMEM126A, PEBP1, DPP3, PDIA4, PDIA3, KHSRP, RPL5, THUMPD1, PDLIM7, EIF4E, COPG1, GRPEL1, PPOX, GTPBP4, CAPRIN1, FN1, RPL7A, PDIA6, RPS13, TCOF1, RPL7, RPL27, MRPL38, SCCPDH, GSTP1, PGAM5, GPS1, RPL10, ARPC3, KTN1, RPL36, RPL4, PURB, ATP1B3, TJP1, RPL23A, GRHPR, RPS15A, NSF, RPL22, DARS1, IKBIP, RPS9, HDGFL2, PVR, RPL23, KPNB1, MAP1B, H2AZ2, CBX3, GSTK1, LETM1, TST, ETFA, WDR1, PLD3, SQOR, RPS7, UBXN4, DDB1, RRAGC, TPR, VPS28, HMGB1, NAE1, ALDH4A1, VCL, BTF3L4, RMDN3, LUZP1, NNT, MRPL4, RANBP2, RPS28, RPL14, MAT2B, RPL18, EIF3G, RPS3, PRDX3, NSUN2, HSPA4, RPL13A, CACYBP, RAB7A, RPS19, VAMP3, RPL35, NIPSNAP3A, PPIB, RPS11, ANP32A, OPA1, NUCKS1, RPS25, HSPE1, DNAJC10, LYPLA2, SERBP1, RPL27A, ACOX1, RPL24, RPS16, GAA, PEPD, LAMB1, YY1, NPEPPS, RPL9, LAMC1, RPL37A, ERO1A, RPL10A, TXNDC5, RPS18, RCC2, DNAJC3, RPL13, RPS29, EIF5B, RPS4X, EMC1, GALNT2, PGM2, RAB14, NQO1, POR, PLBD2, RACK1, RPL32, ERP44, SLC25A3, TUBB3, USP5, RPL18A, CRIP2, ANPEP, STT3A, RPS2, HSP90AA1, TUBB2A, MYH10, CALD1, UBA3, CD44, PSMA3, THBS1, RPL8, RPL37, PDLIM5, TALDO1, MBOAT7, PFN1, CALU, DLST, CTNNB1, SSBP1, RPS8, RHOB, RPS26, RPS21, RPS15, B2M, PPM1G, H1-4, CHCHD3, RPL26, PDHX, PTPN1, AP1G1, RPL6, FTSJ3, ACTN1, BLVRB, FKBP1A, NDUFS1, APEX1, RNH1, HSPA5, ITGB3, NAPA, RPL21, CTSZ, GIMAP4, RPS10, TRNT1, EEF1D, NME2, SERPINH1, TSLIG3B, ITGAV, CAVIN1, TAGLN2, PITRM1, OGDH, SOD1, RPS14, ETFB, RPS3A, NUP205, PDIA5, RPS12, RPL17, RPL34, RPS20, SF1, YWHAG, HMOX1, SEPTIN7, RPSA, PSPC1, RPL30, RPL35A, FUBP3, GPX1, RPL15, UBA1, TPI1, AIMP2, ANXA3, ME2, MYL12A, IST1, CDC50A, BCAT1, SSR2, NDUFB5, HSP90B1, ENG, RPS6, HNRNPAB, RPL3, TMEM205, PYCR2, GLIPR2, H2AZ1, S100A16, FDPS, PSME3, EIF3I, RBM12, NANS, ICAM2, CPNE1, DECR2, RPL28, RPL19, SND1, EHD2, RCN1, DNM1L, RBM3, NIPSNAP1, RPL31, COPE, APMAP, FLII, PSMD14, HSPG2, UBA2, BUB3, PNP, SEPTIN9, RPS5, CALR
Column: pone.0070024.s001.xlsx-S6-Unnamed_2

Paper: PMC3731291
